Paper: PMC11078195
Source: Rummagene, which extracts columns of genes from supplementary tables. Genes are given as human symbols even where the study used another organism, and not in the table's order.

Column: sciadv.adj1424_sm.pdf-5-Unnamed_4
Genes (15): ARL13B, FKBP8, IFT122, IFT140, IFT88, INVS, KIF3A, KIF3B, KIF7, KIFAP3, PKD2, RAB23, TMEM67, TULP3, VANGL2

Column: sciadv.adj1424_sm.pdf-9-Unnamed_0
Genes (16): CEP290, IFT172, IFT88, INVS, IQCB1, KRTAP19-6, MYC, NPHP1, NPHP3, NPHP4, NPHS1, PKD1, PKD2, RPGRIP1L, TMEM67, TTC21B

Column: sciadv.adj1424_sm.pdf-9-Unnamed_2
Genes (9): CEP290, IFT172, IFT88, KRTAP19-6, NPHP1, NPHP3, NPHP4, PKD1, RPGRIP1L
